Source: Rummagene, which extracts columns of genes from supplementary tables. Genes are given as human symbols even where the study used another organism, and not in the table's order.

Genes (97): ZFYVE19, VPS33A, COG6, INSM1, SLC35B4, DLX4, PKP2, CASR, ANKRD11, CRB3, SLC25A40, GREM1, STOX2, ZNF598, UBE3B, EYA2, KCNE4, ZFYVE9, RABEPK, SLC27A2, CREB1, ARIH2, EPM2A, FGF22, ADRB1, DHRS3, STAT3, MSI2, GPM6B, CXorf38, TAF3, KLHL17, CDKN1B, BICRAL, RAD9A, SYN2, NFIB, SLC9A8, GOSR1, ERBIN, CCNG2, IRF7, DLG3, NUDT6, IREB2, RPRML, PRCP, ECEL1, ING5, ARID3B, PHGDH, RBM12B, ICE2, RPAIN, FOS, LGALS14, TMEM94, NTRK3, RPRD1B, MGST2, CNOT4, PHF8, SGK1, GLS2, KIRREL1, PTGIS, CERT1, AR, CDC27, DHDDS, PRAMEF4, SMURF2, RUSC1, ITGB7, VPS53, FAN1, WDR47, ANGPTL6, KIF16B, ZSCAN22, ITGB5, PCP2, GRAMD1B, MLN, BPNT1, SPATA2L, SYNDIG1, PIK3R4, SLC67A1, SLK, GRHL1, SLC3A2, SPRY3, EHD1, PPP4R3A, OR5AU1, DLX2
Column: pone.0095272.s003.docx-0-gene_symbol
Caption: **Table S2**  Up-regulated genes in SH-SY5Y cells infected with HEV71 after transfection miR-1246 inhibitor by mRNA microarray assay.(DOCX)  Click here for additional data file

Genes (82): SNW1, JAML, KLC2, SULT1C2, PIK3AP1, SDK2, GRM3, CREB5, CTNNAL1, ABHD11, TXNRD3, PALD1, PRRC2B, FAM217B, TKFC, ACTL7B, PSD3, MMP12, FOXD2, GGT1, DGAT2, TNS3, DIPK2B, UPP1, NELL1, BTN3A1, SLC35E2B, CATSPER2, INS, MYH1, DST, EEIG1, POU2AF1, CEP164, ISL1, SH3GL3, CRYBA1, GBA2, SPAG6, APOC3, RBM41, PIM3, BMS1, FBP1, GOLGA5, PES1, PRDM12, HTR2B, HSD17B3, MAN2C1, BICD1, MCCC2, SLC17A9, SLC36A4, SLC12A2, SYT15, ZFP36L2, IDH3B, TYR, DGKA, EOGT, CLDN11, POLR1F, DNAJC3, KCNK10, PCGF6, MAGEE2, TMEM242, PLS1, RPL38, F7, TBX18, APOBEC1, LRRC27, AMFR, INSL4, CELSR3, CDK2AP2, SPI1, HMGB3, TEKT1, TGFA
Column: pone.0095272.s004.docx-0-gene_symbol
Caption: **Table S3**  Down-regulated genes in SH-SY5Y cells infected with HEV71 after transfection miR-1246 inhibitor by mRNA microarray assay.(DOCX)  Click here for additional data file

Genes (14): MCCC2, PSD3, SLC12A2, BICRAL, VPS53, GRHL1, DIPK2B, CREB5, NFIB, DNAJC3, DLG3, ADRB1, CCNG2, TMEM242
Column: pone.0095272.s006.docx-0-Co-occurrence_genes
Caption: as an internal control. Real-time RT-PCR primers were designed using the Beacon Designer software (**Table S5**)  Co-occurrence genes and detection primers used for qRT-PCR analysis.(DOCX)  Click here for additional data file

Paper: PMC3989279
